Paper: PMC6441495
Source: Rummagene, which extracts columns of genes from supplementary tables. Genes are given as human symbols even where the study used another organism, and not in the table's order.

Column: LSA-2018-00257_Supplemental_Data6.xls-text_mining_results-Gene1_PreferredName
Genes (10): MAPKAPK2 PDPK1 PRKCA TBK1 PRKCB ILK LRRK2 AKT1 AKT2 PRKDC

Column: LSA-2018-00257_Supplemental_Data6.xls-text_mining_results-Gene2_PreferredName; LSA-2018-00257_Supplemental_Data6.xls-text_mining_results_-_frequenci-PreferredGeneName
Genes (319): HSP90AA1 PLXNB1 JAK2 GPI KL CSF2 HSPA5 CREB1 PSEN1 PSAP CYBA DRD2 FOXO3 MCF2 MAPK1 ILK JUNB FLNC BCL3 RPS6KA1 S1PR1 STK11 CDKN2A NCOA3 SH3D19 TGM2 AGT HSPB1 ZNRF1 MAPK8IP1 NRF1 DEK IFNG MAPK9 CALM3 PIDD1 TNFRSF10B CAMKK1 PRKCD CCN2 NPM1 SERPINI1 PSMD10 PODXL MAP4K1 EGF EGFR EEF1A1 ANGPT2 SIRT1 ITGB1 XBP1 TP53 FGF10 SOD3 PTPA ATF2 MAPKAPK5 STAT1 KRAS STAT3 SYT17 SFN APLN CXCL12 TGFB1 PHLPP1 ARHGDIA APRT MAPK14 SH3BP5 EPO SERPINA3 MAP2K3 CYBB TXNIP POSTN GAB1 MAP2K4 VCAM1 MPZ MAP3K3 HSPA4 CAV1 CDKN1B NRG1 AGTR2 CSNK2A2 PDGFRB BMF GSK3A CAPRIN1 TLR4 AATF DUOX1 RIPK1 PIM1 FGF1 XRCC5 CFL1 MAP2K5 NR1D1 EDN1 ZFP36 PDCD4 BECN1 RRM2B MAP2K7 ETV1 KDR IL4 RUNX2 APP ANGPT1 IRF3 PPP2CA FIG4 AKT1 CBL PAK1 FBH1 FSHB RB1 TNK2 AFAP1 PARK7 HCRT LYN IL15 PRKDC ADIPOQ CIDEA SERPINE1 XIAP H3-4 NQO1 MMP12 CAPZB RPS6KB1 WNT5A BRAT1 CTF1 TNF TLR9 HSPB2 PIK3CD PECAM1 INS DPP4 CDC42 STK4 UCN MAPK3 H2AX INPPL1 NR4A1 MAPK7 ABL1 NFE2L2 PDIK1L ATP6V1E1 INSR FGF2 PRKAA2 GLP2R SYK JUN PARP1 HIF1A OR51V1 PRDX1 MERTK TTC3 PIK3CA IGF1R SLC7A11 SRC WNK4 CBLN1 GRB10 CNR2 GABPA IFI27 PTEN MAP3K5 STRAP KIDINS220 IL6 WARS1 HSD11B1 POMC CDH5 NDRG2 BCR RAB25 HSPA8 SMG1 NCS1 LIMK1 CDC25B GHRL SLC25A37 SH3TC2 MAPKAPK3 PIK3C3 CHEK2 CRTC1 AGER IGF1 SHC1 ERN1 FOXO1 S1PR3 FGF21 KANK1 NFKB1 HDAC9 GRN PPARA ERAS PTK2 PROK2 STC2 EIF2AK3 MTOR TFF2 ATR SOD1 ARHGAP15 CDKN1A ROS1 MAPK8 KYAT3 CHEK1 BCL2L1 SIRT6 ST8SIA2 PIK3CB CASP3 CRH ATM HSF1 YBX1 HMOX1 GSTT1 IL13 GLRX IL26 RPS6KA5 BAK1 S1PR2 HNRNPA1 PINK1 MAPKAPK2 AKR1B1 GCG MVP PRNP ANG TRIB3 OSM PAWR RHOC ANKRD2 RHOD BAD FGF7 BSG DDIT3 PRKAB1 HK2 SOD2 SMARCAL1 MDM2 CREM HSP90B1 BDNF MAPK11 MAPKAP1 NTF3 MCL1 ITGB1BP2 RGN REV3L MSTN PPP1R3A MMP9 CDH13 IRS2 KAT2A RHO MMP1 CCN4 ELAVL1 TSC1 MLIP BAX PIK3CG GSK3B PRKX HSPD1 KRT71 HNRNPA2B1 PDPK1 LEP IPCEF1 RIT1 CLU CRTC2 NAMPT ATF4 NOS3 STUB1 SNCA GSN TSC2 XRCC6 UBA52 ALDH1A1
